Paper: PMC5023942
Gene lists read by software from the paper's tables and supplementary files (Rummagene). Names were converted to human gene symbols, whatever the organism studied; row order is not kept.

Column: MGG3-4-568-s001.xlsx-tested_candidate_genes-gene
Caption: Table S1 Overview of all genes, the number of possibly pathogenic variants found and the number of variants tested in patient's relatives  Click here for additional data file
Genes (18): ATXN2L, CNTN5, DYNC1H1, FASN, GLB1L3, GPATCH1, HNRNPU, IFT172, NCOR2, NFE2L1, PDS5A, PRDM10, RALGPS1, SLIT3, TRPV4, URB2, USF3, ZMYND8

Column: MGG3-4-568-s001.xlsx-known_genes-gene
Caption: Table S1 Overview of all genes, the number of possibly pathogenic variants found and the number of variants tested in patient's relatives  Click here for additional data file
Genes (52): ALG13, ANK3, AP4S1, ARHGEF9, ARX, CACNA1A, CASK, CDKL5, CHD2, DCX, DNM1, EEF1A2, FARS2, FOLR1, GABRA1, GNAO1, GPHN, GRIN1, GRIN2B, HCN1, HDAC4, IQSEC2, KCNB1, KCNMA1, KCNQ2, KCNT1, KIF1A, KMT2D, MBD5, MECP2, MEF2C, PCDH19, PLCB1, PNKP, PNPO, POLG, PRRT2, SCN1A, SCN2A, SCN8A, SLC13A5, SLC25A22, SLC35A2, SPTAN1, ST3GAL3, ST3GAL5, STXBP1, SYNGAP1, SZT2, TBC1D24, UBE3A, WDR45

Column: MGG3-4-568-s001.xlsx-other-gene
Caption: Table S1 Overview of all genes, the number of possibly pathogenic variants found and the number of variants tested in patient's relatives  Click here for additional data file
Genes (301): ABCB9, ABCC3, ABCC9, ACOT4, ACSM1, ADGRL2, AGPAT3, AGPAT5, AHCY, AKAP6, AKR1C4, AKT1, ALS2CL, ANKRD12, ANO4, ARFGEF2, ARHGEF15, ARK2N, ARPIN-AP3S2, ASXL1, ATF2, ATP2B4, ATXN7L2, BCL9, BEST2, BHLHE22, BLTP3A, BORCS5, BRD1, C12orf57, C1QTNF6, C1orf56, C3orf22, CADM1, CAMK4, CCDC88C, CCNA1, CDAN1, CDC25B, CDH19, CDK16, CDS2, CELSR1, CER1, CERS6, CFAP47, CFHR5, CHD4, CLCN4, CLDN16, CLN8, CNST, CNTN5, CNTNAP1, COL10A1, COL4A4, COL7A1, CPLANE1, CR2, CRELD1, CRTAC1, CSMD2, CSNK1E, CTTNBP2NL, CUX2, CYP2U1, DAO, DCX, DDIT4L, DDX50, DENND6B, DHDDS, DHTKD1, DIAPH2, DIAPH3, DIDO1, DIP2C, DNAH9, DNAJC13, DPP7, DTYMK, DZANK1, EDEM1, EEIG1, ELAPOR2, EP400, EPHB1, ERBB4, ERICH2, EXOC6B, EXOSC2, FAM133B, FAM199X, FAM50A, FASN, FCGR2B, FLNA, FLNC, FOLR1, FPGT-TNNI3K, FRAT2, FREM2, FYB1, G3BP1, GABBR2, GABRB3, GABRG2, GABRR1, GAS2, GAS6, GCM2, GPATCH1, GPR108, GRAMD2A, GSK3B, H2BC5, H3C2, HADHB, HCK, HIPK3, HROB, HSF2, HSPG2, HTATSF1, ITGB3, ITGB4, ITPR1, IVNS1ABP, KCNAB3, KCNH5, KCNQ3, KLHL11, KMT2A, KMT2B, KPNA7, KRT78, KRTAP1-3, KRTAP9-3, LCE1A, LCP1, LDLRAD1, LETM1, LHX1, LMF2, LRP1, MAGEC2, MAPK10, MAPK8IP1, MAST1, MAST2, MCM3, MEMO1, MEOX2, MEP1A, MFN2, MINDY2, MKLN1, MROH8, MSANTD1, MTMR11, MTMR3, MTMR8, MTOR, MTRF1, MYH6, MYH9, MYO5A, N4BP1, NADK, NCOR2, NEB, NEDD4L, NFASC, NLGN2, NLRP5, NOTUM, NPHP1, NR1H2, NR4A1, NRIP1, NRP2, NSD3, OR10H1, OR10H2, OSBPL5, P2RY1, PACS2, PALLD, PCDHB13, PCDHB14, PCDHB16, PDIK1L, PEX16, PHIP, PHOX2B, PIK3AP1, PIKFYVE, PLXNA1, PMPCB, PNMA8A, POLE2, PRAG1, PRAMEF2, PRDM10, PRDM12, PRKX, PRR19, PTEN, PTPN13, PTPRO, PUS7L, PWWP2A, RAB5C, RAB9A, RALGAPB, RANGAP1, RARS1, RBM12, RBM45, REV3L, RFX3, RGS14, RIBC1, RIGI, RIMS2, RIOK3, RMND1, RRP1B, RTF1, RTKN2, RTP1, RUVBL2, RXFP1, RYR2, RYR3, SAFB2, SAMD9, SARNP, SCAF4, SCN1B, SCYL3, SDCBP2, SERPINC1, SERPINH1, SH3KBP1, SLAMF1, SLC12A4, SLC12A5, SLC16A3, SLC1A2, SLC35A3, SLC43A3, SLC5A11, SLC6A16, SMC3, SMG9, SMURF1, SNED1, SNTB2, SNX30, SORBS3, SORL1, SPG7, SPTA1, ST18, STPG2, STX1B, SVIL, SYNJ1, TAF1, TATDN2, THAP1, THAP4, THOC2, TIFA, TNRC6A, TPP1, TPTE2, TRIM10, TRIM29, TRIO, TRMT9B, TRPM1, TRRAP, TSHZ1, TSNAXIP1, TTC16, USP42, VARS1, VPS35L, VPS37A, WDR19, XPO1, YKT6, YWHAG, ZFHX3, ZNF182, ZNF420, ZNF705B, ZNF717, ZSCAN2

Column: MGG3-4-568-s002.xlsx-variant_overview-gene
Caption: Table S2 overview of all possibly pathogenic variants  Click here for additional data file
Genes (183): ABCB9, ABCC3, ABCC9, ACOT4, ACSM1, ADGRL2, AGPAT3, AKAP6, AKR1C4, ALG13, ALS2CL, ANK3, ANKRD12, ARHGEF15, ARK2N, ARPIN-AP3S2, ASXL1, ATP2B4, ATXN2L, BCL9, BEST2, C3orf22, CACNA1A, CASK, CCDC88C, CDK16, CDKL5, CELSR1, CERS6, CFAP47, CHD2, CHD4, CLCN4, CNTN5, COL4A4, COL7A1, CPLANE1, CR2, CRELD1, CRTAC1, CSMD2, CSNK1E, CUX2, DENND6B, DHDDS, DHTKD1, DIAPH3, DIP2C, DNAJC13, DPP7, DYNC1H1, DZANK1, EEF1A2, EEIG1, ELAPOR2, EP400, EPHB1, ERBB4, ERICH2, EXOC6B, FARS2, FASN, FLNC, FREM2, GABRB3, GCM2, GLB1L3, GNAO1, GPATCH1, GPHN, GPR108, GRIN1, GRIN2B, GSK3B, HCK, HCN1, HIPK3, HNRNPU, HROB, HTATSF1, IFT172, IQSEC2, ITGB4, ITPR1, KCNB1, KCNQ2, KCNQ3, KCNT1, KMT2A, KRTAP9-3, LCP1, LDLRAD1, MAST1, MAST2, MBD5, MECP2, MFN2, MKLN1, MTMR11, MTMR3, MTMR8, MTOR, MYH6, MYH9, MYO5A, N4BP1, NFASC, NFE2L1, NRIP1, NRP2, PALLD, PCDH19, PCDHB13, PCDHB14, PDS5A, PLCB1, PLXNA1, PNKP, POLE2, POLG, PRAG1, PRAMEF2, PRDM10, PRKX, PTEN, PWWP2A, RAB5C, RALGAPB, RALGPS1, RANGAP1, RARS1, REV3L, RGS14, RIBC1, RIMS2, RRP1B, RTKN2, RXFP1, RYR2, SAFB2, SCAF4, SCN1A, SCN2A, SCN8A, SDCBP2, SERPINH1, SLC12A4, SLC13A5, SLC16A3, SLC1A2, SLC25A22, SLC43A3, SLC5A11, SLIT3, SNED1, SNTB2, SORL1, SPTA1, SPTAN1, ST18, STPG2, STXBP1, SVIL, SYNGAP1, TAF1, TBC1D24, THAP1, TRIM10, TRIO, TRMT9B, TRPV4, TRRAP, TSHZ1, URB2, USF3, VPS35L, VPS37A, WDR19, WDR45, YKT6, ZFHX3, ZMYND8, ZSCAN2
